Paper: PMC8160348 (part 3 of 3)
Source: Rummagene, which extracts columns of genes from supplementary tables. Genes are given as human symbols even where the study used another organism, and not in the table's order.

Column: 41598_2021_90701_MOESM5_ESM.xlsx-GeneMania-Ensembl_Gene_ID
Caption: Supplementary Table S4
Genes (43): ACE2 ADAM12 ATF1 CALCA CALCR CCL21 CISH CXCL17 CXCL5 EGF EGFR ERBB2 ERBB3 FOSB HDGF IGFBP7 IL10 IL10RA IL10RB IL13 IL15 IL1A IL1B IL1R1 IL1RN IL2 IL21 IL23A IL2RA IL2RB IL2RG IL7 IL7R IPCEF1 IQSEC1 IRAK2 IRAK3 LDHA LDHB ONECUT1 SLA2 TGFA TICAM2

Column: 41598_2021_90701_MOESM5_ESM.xlsx-GeneMania-gene_name
Caption: Supplementary Table S4
Genes (45): ACE2 ADAM12 ATF1 CALCA CALCR CCL21 CCL5 CISH CXCL17 CXCL5 EGF EGFR ERBB2 ERBB3 FOSB HDGF IGFBP7 IL10 IL10RA IL10RB IL13 IL15 IL1A IL1B IL1R1 IL1RN IL2 IL21 IL23A IL2RA IL2RB IL2RG IL7 IL7R IPCEF1 IQSEC1 IRAK2 IRAK3 LDHA LDHB LRIG1 ONECUT1 SLA2 TGFA TICAM2

Column: 41598_2021_90701_MOESM5_ESM.xlsx-GeneMania-Synonym
Caption: Supplementary Table S4
Genes (33): ADAM12 ATF1 CALCA CALCR CCL21 CCL5 CISH CXCL17 CXCL5 EGFR ERBB2 ERBB3 HDGF IGFBP7 IL10 IL10RA IL10RB IL13 IL1A IL1B IL1R1 IL2 IL21 IL23A IL2RA IL2RB IL2RG IL7 IL7R IPCEF1 LRIG1 ONECUT1 SLA2
